Gene lists read by software from the paper's tables and supplementary files (Rummagene). Names were converted to human gene symbols, whatever the organism studied; row order is not kept.

Genes (8): TET2, DNMT3A, FLT3, HRAS, PTPN11, RUNX1, ASXL1, CEBPA
Column: 277_2021_Article_4712.nxml--Unnamed_0
Caption: NGS was applied in 1**3**  Sequence variants identified in PDGFRB-positive cases and their longitudinal monitoringDiagnosisFLT3PTPN11ASXL1DNMT3ATET2CEBPARUNX1c.586A > C, p.Thr196Pro (17.1%)c.496C > T, p.Arg166* (16.7%)c.1011del, p.Ala338Argfs*256 (7.3%)c.424_445dup, p.Ala149Glyfs*2 (6.8%)HRAS

Paper: PMC8742810
